Source: Rummagene, which extracts columns of genes from supplementary tables. Genes are given as human symbols even where the study used another organism, and not in the table's order.

Genes (1157): SSRP1, SPECC1, LARP1, MCM3, KIAA1671, NHP2, MTDH, BRCC3, DHX15, MRPS31, IGF2BP3, SMC4, DHX30, RAB8A, CDC5L, KRT18, TIMM50, LTV1, MRPS23, PSMD11, RPS11, VCP, PMPCA, RPS15, ILF2, HSPA8, ATP1A1, DBR1, RPL24, NTPCR, DDX41, MTA2, ANAPC5, PABPC4, PAWR, RUVBL1, ITM2B, ATXN2L, TMOD2, CALD1, CLPB, EIF4A1, PPM1B, SRRM2, RBM5, MYO1C, OPA1, RANGAP1, DSG2, TMA16, MORF4L2, CLINT1, LSM11, NHERF2, BOP1, DDX6, ARPC2, TUBA1B, SFXN1, SF3B2, USP4, MRPS26, PSMA7, MAPK1, IVNS1ABP, POLR2A, DLAT, ACTR1A, PPP6C, TFRC, EIF3H, KCTD2, SPINDOC, DKC1, BAG6, PSME3, RPL27, RPS3, AMOTL1, CASP14, SEC63, POLD1, SMARCAD1, RPL35, CNBP, ATP5F1D, BIRC6, RPL23A, PSMB5, RNF2, CDC73, AP2A2, SCD, HLA-B, NSRP1, MRPS18B, KLHL11, RPL34, RAE1, SLC4A1AP, COPE, FOXK1, EIF3L, MCM4, PTS, GET4, AGL, DPM1, PPM1G, YBX1, EIF5A, EFTUD2, MYC, GART, APMAP, RPTOR, CDIPT, AP2B1, ALYREF, PYGL, GTF2I, RBM34, EPB41, PRPS1, PHF5A, HEATR1, NUP85, RPL7A, PSMD4, SLAIN2, ARPC1B, RPL37A, RAB5C, PAICS, CTSD, ACTN4, CALU, PLEC, COPB2, TP53, TXNDC12, KPNA6, MYBBP1A, THOC2, COPA, GNL3, PDCL, EPB41L2, ALDH18A1, AMOT, VDAC1, ARCN1, DYNLL2, FLII, COX6C, MAGED2, CHLSN, TFIP11, EXOSC5, THOC3, NOLC1, CAPZA2, U2SURP, SRP68, TOMM22, SLC1A5, RBM27, PUF60, RHOBTB3, SDHB, CAPZB, GLUL, POLR1A, CCT7, PHKB, TNPO1, ACSL3, ZC3HAV1, TXLNA, LRPPRC, PCMT1, COPB1, WDR26, HPRT1, PCBP2, GID8, NEFL, AUP1, RPL27A, ZC3H18, IMPDH2, ATP1B3, PSME2, RBM17, FLNB, PRPSAP2, YWHAZ, LZTS2, CLTA, RPL26, ACTR3, ZNF207, OLA1, SMNDC1, KARS1, SPTAN1, NKRF, CHERP, CCAR1, JAK1, RPN1, PARP1, TBC1D4, TMEM106B, RPLP0, MPP7, HSP90AA1, ANP32B, MYO1D, HLTF, BAIAP2, ATP5PD, CSE1L, PPIH, RPL7, OGT, TAF4, SART1, TUBB2A, ACTL6A, KCTD17, DCTN1, CNOT3, FUS, TOP1, MOB2, KPNB1, LAMP1, USP6NL, SF3A1, DIMT1, EIF4E, CAPN1, CCT2, YWHAQ, PLAA, RPS14, PPP1R12C, MRPS34, PALS1, PCBP1, RHOT1, RPS15A, TRIP13, PI4KA, SRSF8, TMOD3, ERH, ARPC4, EFHD1, SQSTM1, RPL3, DDX17, FOXRED1, NUP205, TUBB4B, H1-4, SLC25A11, EIF4B, NCKAP1, MYL6, FLNA, LARS1, SF3A2, PPP6R1, MAGOH, PRPF31, LIMA1, RPLP2, SLC25A5, PHKG2, ARL8A, SUN2, CDC42BPA, TNRC6B, RPS8, CDK1, FAM89A, DHX57, HNRNPA2B1, SNRPF, DHPS, PSMD7, TMEM33, PFKFB3, KPNA1, ABCF2, LAS1L, BZW2, PSMC4, NUDT21, COX4I1, DDB1, EEF1B2, RHOC, RRS1, CDC42BPB, FLAD1, HADHB, ORC2, TJP2, VIM, PRKAR2A, PSMD3, ENO1, TRIM26, POLR2H, GAR1, EIF5B, NPM1, RPS7, MYH9, AARS1, TRIM28, MOB1B, IK, TSLIG3A, PSMC2, PNO1, UBE2D3, MTREX, RPA1, RCC1, MTA1, EMC8, MKLN1, PPIB, POLR1F, DNAJA1, ANXA1, CYC1, DDX1, PPP2CB, YWHAH, NDUFS1, SYNRG, AASDHPPT, SERBP1, ADD3, PSMC6, PGRMC1, PRDX2, E2F7, PSMB4, RCC2, NF2, SRPRB, QPCT, TWF2, COQ8A, C1QBP, SLIT2, RAD50, NUCLEOLIN, UCHL5, RBM25, FANCI, IMMT, ARF4, PTGES3, EEF1A1, RAB11A, PLRG1, MAP4, RTN4, KATNB1, PPP2R2A, NGDN, ACTR10, PTCD3, KDM1A, SNRPB2, CSDE1, NUP93, PSMC1, SRSF6, RAP1B, FRG1, HAPSTR1, CSNK1A1L, SERPINB3, HSD17B12, LDHB, HECTD1, RPS12, TRIM65, WIZ, ANAPC1, EEF1D, HNRNPC, DCTN4, SNRNP70, CTNND1, CLTB, PRDX3, CYFIP1, LBR, HSP90AB1, CANX, EIF3K, PSMA2, OBI1, WDTC1, WRNIP1, TPM3, TRIM21, MCTS1, CTNNA1, CLASP2, PSPC1, RB1CC1, DNAJC8, MRPL9, DSP, RPL36, GNA11, TOM1, HUWE1, RPS25, GTF3C4, PRPF19, TOLLIP, TFAM, F5, PLK1, MRPS5, DDX5, AHCY, OCIAD1, PRPSAP1, RPF2, CARM1, ELAVL1, UFC1, RPS21, STK38L, LUZP1, CKAP5, SDHA, RBMX, CAD, AIFM1, EEF1G, SRRM1, MYH14, SSR4, DDOST, RPL23, EIF3B, ARMC8, MTHFD2, RAB7A, NONO, TRAP1, UBB, OXA1L, RPA3, CCT8, TBC1D10A, AHCYL1, H2AZ2, NCAPD2, EFHD2, HSPA4, RPL8, STOML2, LRRC47, TUBA1C, ANAPC7, SMC2, GANAB, ATP5F1C, VDAC2, ATP5ME, GRSF1, SMC1A, ACTN1, SNRPB, SPIN3, DCTN2, SSBP1, PPP1R9B, NUMB, FAU, MAP3K7, CTNNB1, NUFIP2, RCL1, DARS1, BASP1, TSLIG3B, KCTD10, RPL38, TMOD1, SNRPD2, NOMO2, SRSF5, SNRNP40, SLX9, PKM, UPF1, TAB3, PRKDC, TUFM, RIOK1, PKN2, GRWD1, PSMA4, TGM3, RRP12, MYO18A, KHSRP, PRMT5, LSM14A, RBM10, ARL1, CTPS1, REPS1, KRR1, GSPT1, SLC25A3, MFAP1, CGGBP1, FUBP3, TELO2, CMSS1, FLOT1, SNRNP200, HNRNPA3, CCDC124, DNAJC7, USP9X, MTR, RBBP4, ZRANB2, G3BP2, POLDIP3, PRKACA, DCAF8, TRAFD1, NUP107, HP1BP3, RPP30, RIOK3, SRSF7, ZCCHC3, HSPA9, RPS27, PSMA1, RIF1, PSMA6, ATP6AP1, ANXA2, PSME1, HBS1L, ENAH, ATP5F1B, CPSF1, HMGCS1, NDUFS3, TAB2, KHDRBS1, PPP1CA, CORO1C, WDR48, YES1, MARCKSL1, MSH2, DNAJB11, KIF11, EPB41L3, UCK2, CUL1, SLC16A1, PPP1R12A, ATP5PB, SRSF1, SVIL, PPM1A, COPS6, RCN2, GNB2, CDC23, WDR5, ANKFY1, IPO8, DACH1, NCDN, CDC45, PSMD14, PRICKLE3, RCN1, BCLAF1, CSNK2A2, MPDZ, MRPS35, MATR3, PHKA2, SMCHD1, TOM1L2, DYNC1LI1, PPP2R5E, GLG1, RPS4X, CCDC88A, GSN, STT3A, NCAPG, RFC5, HNRNPK, RALBP1, SF3B5, MRFAP1, NFE2L2, PDIA3, CIRBP, DLG1, DCTPP1, RPL6, UBL4A, PDCD2L, RPS5, NCBP1, POLR1G, SFPQ, TPM1, XRN2, RPL12, FAR1, GMDS, TWF1, HSP90B1, CPSF3, HOMER1, RPL10A, TBC1D10B, CSTF3, EIF3E, ATP5PO, NUP133, GNAS, RPS6, EIF2S3, TBC1D24, MAP7D3, JUP, USP34, POLE3, RAI14, ADSL, PSMA3, DBN1, VCPIP1, FARSA, HNRNPR, CHCHD3, MACROH2A1, XRCC5, EBNA1BP2, HNRNPF, RAC1, HAX1, RPL13A, TIPRL, COPG1, PSMD13, SLC25A13, CERS5, RUVBL2, NUP153, CCT4, ECD, HECTD3, DSG1, HDX, THRAP3, HSPA4L, MRPS27, HDAC1, NUP155, GM2A, PRPF8, AIDA, C8orf33, PSMD8, XPO1, MYH10, MTMR1, CLTC, FARSB, RPL18, UNC45A, EIF4A3, SRP14, GNG12, SNW1, RPL10, PSMC5, RPS18, ZNF326, RPL21, RAN, RPS20, UQCRC2, CMBL, NAP1L4, OGDH, TMPO, MRPS7, SNAP29, LTBP1, WDR1, YTHDC2, PHGDH, COPS3, BANF1, ABCF1, WDR18, SEC13, IRS4, MCM7, OS9, SATB2, BUB3, STRAP, S100A9, TCOF1, CLNS1A, PPP6R3, CKB, DNAJA2, WTAP, PABPN1, LYAR, MCL1, GNB1, C11orf58, EEF2, DBNL, RBBP7, MRPS22, MAX, RPL14, PJA2, PAK4, HNRNPA1, PLS3, SRP54, BSG, H2BC18, ASPSCR1, STAU1, WDR82, AGPS, FAM32A, PMPCB, CCT3, HNRNPL, CPVL, SMU1, USP39, ROCK1, ATAD3A, GOLGA3, RNH1, MAEA, LRRC59, SPECC1L, THUMPD3, NME7, CCDC86, MCM5, NRAS, DAP3, PRPF6, PSMB6, RFC3, PHB2, EIF2S2, COPRS, MAGED1, GIPC1, CCDC47, TMX1, INA, CDC42, RPS19, IARS1, RPL22L1, SEC62, DYNC1H1, ABI2, PPA1, HDAC2, GPATCH4, RPN2, PRKAR1A, RALB, RANBP9, RBM15, EIF3C, PCNA, RBM6, SF3A3, THOC1, WDR77, NUDC, RPL28, TUBB, PTPN1, ACTC1, EIF4G1, NSF, GLYR1, AHSA1, SRSF9, CPNE3, GNB1L, OSBPL2, LRRFIP2, PGAM5, TET2, CPOX, DDX3X, SPCS2, PSMB3, TCP1, C1orf35, PPP1CC, FUBP1, ARHGEF2, YTHDF2, SET, LMNB1, NASP, ACIN1, WBP11, ANKRD52, POLR2B, YWHAE, MRPS28, P4HB, EIF3I, PFN2, DDX39B, RNF138, CDKN2A, SKP1, MAP1B, NUP160, DAPK1, NUP188, IQGAP1, DRG1, RPS16, CAND1, TSC2, PHB1, CDC34, EMD, THOC6, RPL15, ARPC1A, HNRNPA0, RPS3A, GNPAT, RSL1D1, EIF3D, PABPC1, SF3B1, FBL, GSTP1, CTTN, XRCC6, GAPDH, HSD17B10, PRPF3, EXOC4, HNRNPM, DCP1A, LDHA, IKBIP, IPO7, SLC25A18, AP2A1, MYO5A, HADHA, SLIRP, HSPH1, PPP2R1A, OTUD4, PELO, GPATCH11, COPS5, HMGCR, SNRPA1, PHKA1, TJP1, H1-10, RFC2, POLR1C, PPP4C, GRB2, NDUFA8, RPL9, RANBP2, MYL6B, H2AC25, RALY, DDX18, KPNA4, MPRIP, G3BP1, SAP18, BCAP31, ESYT2, SNRPE, MRPS2, LMO7, MBD3, KATNA1, FXR1, MLF2, CHEK1, TRIO, WDR73, HSPD1, SFXN4, ALG13, MARK2, PRRC2C, MOGS, SCYL2, IPO4, ILF3, PSMA5, ABLIM1, SRP72, BYSL, MYO1E, ELP2, VDAC3, KEAP1, PTBP1, VPS51, COX5A, RPS24, KCTD5, PRRC2A, EIF2S1, SSB, ARHGAP11A, NUP98, NOP56, PSMD1, RAP2C, NPLOC4, VPS35, SARNP, ZWINT, RPS10, SSR1, PSIP1, LANCL2, SRPK1, SF3B3, RPS13, SIRT1, ESYT1, A2ML1, AHNAK, RPL31, URB1, MRPS16, SEC23B, LRCH2, AURKB, SYNCRIP, NEXN, EPRS1, PIP5K1A, XPOT, SPIN4, HTATSF1, SLC3A2, KPNA3, USP15, SNRPA, FANCD2, NCLN, ATP6V1A, NOP14, RPL18A, GNAI3, ARHGEF11, LRCH3, LSM10, CUL5, DNAJB6, SNRPD1, KPNA2, KIF5B, GPX8, DOCK7, ALDH3A2, IGF2BP1, RPS29, XPO5, UBE2O, CHAF1B, STK38, PBK, AKAP11, GPS1, HNRNPU, HSPB1, ATP2A2, DLST, AP2M1, UBAP2L, MRPL43, DDX54, CDK4, PRDX6, BMS1, RPA2, SFSWAP, DHX9, PSMB1, SF3B4, PRDX4, DIS3, HNRNPH1, SGTA, TAB1, CFL1, PFKFB2, LMNA, TCF25, AAAS, EIF2A, RAD23B, SRRT, GMPS, SEC61A1, SPIN1, HNRNPUL1, DYNC1I2, RPL30, EWSR1, MRPS9, RPS28, UBR5, SPTBN2, PSMB2, CHD4, PWP1, BAG2, MGA, PRPS2, U2AF2, PTPN13, PSMD2, RBM4, MARCKS, USP7, UQCRC1, LUC7L2, CSRP2, CCT6A, NOB1, HNRNPAB, CCT5, FASN, RPSA, CORO2A, MYO1B, RPS9, SPTBN1, CYP51A1, MYCBP, CTSB, ACTG1, POLR2C, ADD1, RNF126, NAP1L1, FKBP8, RPL11, DDX21, PSMD6, AP2S1, TECR, SNRPD3, EXOSC6, ATP5F1A, CEP97, TARS1, ATP5MK, CAMSAP3, CACYBP, MAT2A, WDR6, PPP1CB, NEFM, SMARCE1, RPL17, RPL32, STXBP3, LIN7C, RPL4, DEK, HSPA5, FAF2, RPL35A, PSMC3, RPL5, EZR, MRTO4, SUPT16H, LMAN2, TPX2, GTF2B, CNP, SCRIB, CPSF2, TTC4, ACLY, PCCB, GTF3C1, EIF3F, GTF3C3, DNAJA3, CAPRIN1, CAPZA1, ENY2, RPL13, QPCTL, RFC4, MTHFD1, PDLIM7, TCEA1, SDCBP, IGF2R, MTHFD1L, MYO6, RPS2
Column: NIHMS1905370-supplement-6.xlsx-Sheet1-Gene_Symbol
Caption: proteins, with 40% of HAPSTR1 interactors overlapping with HUWE1 interactors (Figures 3E and 3F; **Table S6**)

Paper: PMC10279472
